Paper: PMC9635053
Gene lists read by software from the paper's tables and supplementary files (Rummagene). Names were converted to human gene symbols, whatever the organism studied; row order is not kept.

Column: Table2.xlsx-Table_S1-Table_S1_The_13_cuproptosis-associated_genes_used_for_classification
Caption: Click here for additional data file
Genes (13): ATP7A, ATP7B, DBT, DLAT, DLD, DLST, FDX1, GCSH, LIAS, LIPT1, PDHA1, PDHB, SLC31A1

Column: Table2.xlsx-Table_S2-Table_S2_The_used_lists_of_abbrevisions_used_in_the_manuscript
Caption: Click here for additional data file
Genes (18): ABCA13, ANK3, DNAH9, DST, FBN2, FLVCR1, HMCN1, HR, KDM5C, LRP1B, LRP2, MID1, NDUFB6, PTEN, SETD2, TENM1, USH2A, XIRP2
